Gene lists read by software from the paper's tables and supplementary files (Rummagene). Names were converted to human gene symbols, whatever the organism studied; row order is not kept.

Genes (2479): A2M, A4GALT, AAAS, ABCA1, ABCA2, ABCB9, ABCC2, ABCC4, ABCC5, ABCG1, ABCG2, ABHD12, ABHD15, ABI1, ABI3, ABRACL, ABTB2, ACACB, ACAP1, ACAP3, ACHE, ACKR1, ACKR3, ACOD1, ACOT11, ACOT4, ACOT9, ACP2, ACP5, ACP6, ACSL1, ACSL4, ACSS1, ACTL6A, ACTMAP, ACVR1B, ACY3, ADA, ADAM19, ADAM23, ADAM28, ADAM8, ADAMDEC1, ADAMTS10, ADAMTS14, ADARB1, ADCY1, ADCY3, ADD3, ADGRA2, ADGRA3, ADGRD1, ADGRE1, ADGRE2, ADGRE3, ADGRE5, ADGRG1, ADGRG3, ADGRG5, ADGRG6, ADM, ADORA1, ADORA2A, ADORA3, ADRB1, ADRB2, ADSS1, AEN, AGA, AGAP3, AGBL5, AGFG1, AGPAT4, AGR2, AGRN, AGTRAP, AHNAK2, AHR, AIFM2, AIM2, AK4, AK8, AKAP12, AKAP6, AKAP7, AKR7A2, AKT3, ALAS1, ALCAM, ALDH1A1, ALDH1A2, ALDH1L2, ALDH2, ALDH4A1, ALDH6A1, ALDH7A1, ALDOC, ALG8, ALPL, AMDHD1, AMOT, ANAPC10, ANAPC2, ANGPTL4, ANK2, ANKH, ANKRA2, ANKRD22, ANKRD37, ANKRD55, ANLN, ANO3, ANPEP, ANTXR1, ANXA2, ANXA3, ANXA6, AOAH, AOC1, AP1B1, AP5B1, APBB1IP, APBB3, APCDD1, APH1B, APIP, APOBEC3A, APOBEC3B, APOL1, APOL3, APOL4, APOL6, APPL2, AQP9, AR, ARAP2, ARF4, ARFGAP3, ARHGAP11A, ARHGAP17, ARHGAP20, ARHGAP22, ARHGAP24, ARHGAP9, ARHGEF16, ARHGEF17, ARHGEF39, ARHGEF40, ARID3A, ARID5A, ARID5B, ARL10, ARL4C, ARL5B, ARLN, ARMCX1, ARMCX3, ARMH4, ARPIN, ARRDC1, ARRDC3, ARRDC4, ASAP2, ASB2, ASF1B, ASGR2, ASPH, ASPM, ASRGL1, ASS1, ASTN2, ATAD2, ATAD5, ATF3, ATF5, ATG16L2, ATG4C, ATOSB, ATOX1, ATP10A, ATP12A, ATP13A2, ATP13A3, ATP1B1, ATP23, ATP2A3, ATP6V0D2, ATP6V0E2, ATP6V1D, ATPAF1, ATPAF2, AURKA, AURKB, AXL, AZI2, AZIN2, B2M, B3GNT5, B3GNT7, B4GALNT1, B4GALT5, BACE1, BACH1, BAIAP2, BANK1, BARD1, BASP1, BATF, BATF2, BATF3, BCAR3, BCAT1, BCKDHB, BCL2A1, BCL2L11, BCL2L14, BCL3, BCL6, BCL7A, BDH2, BEND5, BET1, BHLHA15, BIK, BIN1, BIRC2, BIRC3, BIRC5, BLM, BLNK, BLVRA, BLZF1, BMERB1, BMP8A, BNC2, BNIP3, BNIP3L, BORA, BRCA1, BRCA2, BRD8, BRI3BP, BRIP1, BRME1, BST2, BTG3, BTN2A1, BUB1, BUB1B, C12orf75, C17orf58, C18orf54, C19orf38, C1QA, C1QTNF1, C1orf115, C1orf122, C1orf21, C1orf54, C2, C21orf58, C2CD4A, C2CD4B, C3, C3AR1, C5, C5AR1, C5orf24, C9orf72, CA12, CA2, CABLES1, CACFD1, CACNA2D3, CAD, CAMK1, CAMK2A, CAMK2B, CARD11, CARD9, CASP2, CASP4, CASP5, CASS4, CASTOR2, CAT, CATSPER1, CBX5, CC2D2A, CCDC102A, CCDC15, CCDC170, CCDC18, CCDC184, CCDC34, CCDC71L, CCDC85C, CCDC86, CCDC88B, CCL15, CCL17, CCL18, CCL19, CCL2, CCL20, CCL22, CCL23, CCL3, CCL3L3, CCL4, CCL4L2, CCL5, CCL7, CCL8, CCM2L, CCN2, CCNA2, CCNB1, CCNB2, CCND2, CCNE2, CCNF, CCNYL1, CCR1, CCR6, CCR7, CCRL2, CD101, CD109, CD14, CD163, CD180, CD1A, CD1B, CD1C, CD1D, CD1E, CD207, CD22, CD226, CD244, CD274, CD28, CD300C, CD300E, CD300H, CD300LB, CD302, CD36, CD38, CD3D, CD3G, CD4, CD40, CD44, CD47, CD48, CD52, CD55, CD6, CD63, CD70, CD74, CD80, CD82, CD9, CD93, CDC20, CDC25B, CDC25C, CDC42EP5, CDC45, CDC6, CDC7, CDCA2, CDCA3, CDCA4, CDCA5, CDCA7, CDCA7L, CDCA8, CDH1, CDIP1, CDK1, CDK10, CDK14, CDK7, CDKL1, CDKL3, CDKN2B, CDKN2C, CDKN2D, CDKN3, CDR2L, CDS1, CDS2, CDT1, CDYL2, CEACAM3, CEACAM4, CEACAM6, CEBPA, CEBPB, CEBPD, CEBPE, CELSR2, CEMIP, CENPA, CENPE, CENPF, CENPH, CENPI, CENPL, CENPM, CENPN, CENPO, CENPP, CENPU, CEP131, CEP192, CEP55, CEP68, CEP70, CEP72, CEP78, CERK, CERT1, CES1, CETP, CFAP161, CFAP36, CFB, CFH, CFLAR, CH25H, CHAC1, CHAF1A, CHAF1B, CHCHD7, CHEK1, CHEK2, CHI3L1, CHI3L2, CHIC1, CHMP5, CHPF, CHRNA5, CHST11, CHST2, CHST7, CHTF18, CIITA, CIMAP1B, CIP2A, CIROZ, CISH, CIT, CKAP2, CKAP2L, CKAP4, CKAP5, CKB, CLDN1, CLDN12, CLEC10A, CLEC11A, CLEC17A, CLEC19A, CLEC4D, CLEC4E, CLEC6A, CLEC9A, CLIC1, CLIP2, CLMN, CLSPN, CLSTN2, CLSTN3, CLU, CLYBL, CMBL, CMIP, CMPK2, CMTM3, CNFN, CNIH4, CNKSR3, CNNM3, CNR2, COCH, COL18A1, COL26A1, COL8A2, COLEC12, COLGALT2, COQ10A, COQ10B, CORO1A, COXFA4L3, CPAP, CPEB4, CPED1, CPM, CPNE8, CPVL, CPXM1, CR1, CRIM1, CRIP3, CRISPLD2, CRTAP, CRYZ, CSF1, CSF2RB, CSGALNACT2, CSRNP1, CST3, CSTB, CTCF, CTNNAL1, CTNND2, CTSB, CTSC, CTSD, CTSH, CTSL, CTSV, CTTN, CTTNBP2, CX3CR1, CXADR, CXCL1, CXCL10, CXCL11, CXCL13, CXCL14, CXCL2, CXCL3, CXCL5, CXCL6, CXCL8, CXCL9, CXCR2, CXCR3, CXCR5, CXXC5, CYB561, CYB561A3, CYB5R2, CYB5R5, CYFIP1, CYFIP2, CYP1B1, CYP27B1, CYSLTR1, CYSTM1, CYTH3, CYTIP, DACT3, DAPK2, DAZL, DBF4B, DBN1, DBP, DCBLD2, DCK, DCPS, DCSTAMP, DCUN1D3, DCUN1D5, DDB2, DDIAS, DDIT3, DDIT4, DDX11, DDX39A, DDX60, DDX60L, DENND10, DENND1B, DENND2D, DENND5A, DEPDC1, DEPDC1B, DEPP1, DEPTOR, DERL2, DERL3, DESI1, DEXI, DGAT1, DGCR6L, DGKD, DGKG, DGKH, DGKI, DGLUCY, DHFR, DHRS11, DHRS9, DHTKD1, DHX58, DIAPH3, DIPK1A, DISP2, DLC1, DLGAP3, DLGAP5, DLL1, DLL4, DMC1, DMKN, DMWD, DMXL2, DNA2, DNAAF1, DNAI3, DNAJB2, DNAJB9, DNAJC18, DNAJC25, DNAJC9, DNMT1, DNMT3A, DNMT3B, DOC2A, DOCK5, DOK2, DOK3, DONSON, DPEP2, DPF3, DPH3, DRAM1, DSE, DSN1, DSP, DTL, DTNA, DTX2, DTX3L, DTYMK, DUSP1, DUSP16, DUSP2, DUSP4, DUSP5, DUSP6, DUSP8, DYNC2I2, DYNC2LI1, DYNLT1, DYNLT5, DYRK3, DYSF, DZIP1L, E2F1, E2F2, E2F7, E2F8, EAF1, EARS2, EBF4, EBI3, ECE1, ECM1, ECT2, EDA2R, EDEM2, EDN1, EDNRA, EEPD1, EGR1, EGR3, EHD1, EIF2A, EIF2AK2, EIF2D, EIF3L, EIF5A2, ELL2, ELMO1, ELOC, ELOVL3, ELOVL4, ELOVL7, EMB, EMC2, EME1, EMILIN2, EML1, EML5, EMP3, ENHO, ENO2, ENOSF1, ENOX1, ENPP2, ENPP4, ENTPD7, EPB41L2, EPB41L3, EPHB3, EPHB6, EPHX1, EPHX2, EPOP, EPSTI1, ERC2, ERCC6L, ERLEC1, ERMP1, ERN1, ERO1A, ERO1B, ERP29, ERP44, ESCO2, ESPL1, ETS1, ETV3L, ETV4, ETV7, EVI2A, EXO1, EXOC3L4, EXT1, EXTL1, F2R, F8, FAAH, FABP5, FABP7, FADS3, FAH, FAM110A, FAM111A, FAM111B, FAM114A1, FAM13B, FAM149A, FAM168A, FAM171B, FAM174A, FAM177A1, FAM177B, FAM178B, FAM20A, FAM219A, FAM222A, FAM43A, FAM53B, FAM89A, FAM8A1, FANCA, FANCB, FANCC, FANCD2, FANCE, FANCG, FANCI, FANCM, FAS, FAXDC2, FBLN1, FBP1, FBXL5, FBXO2, FBXO43, FBXO44, FBXO5, FBXO6, FCER1A, FCER1G, FCGBP, FCGR2A, FCGR2B, FCGR3A, FCGR3B, FCGRT, FCHO2, FCMR, FCRL1, FCRL2, FCRL4, FCRL6, FCRLA, FCRLB, FDXR, FEM1C, FEN1, FERMT2, FERMT3, FEZ1, FFAR2, FFAR3, FFAR4, FGF2, FGL2, FICD, FILIP1L, FIRRM, FJX1, FKBP5, FLNB, FLT1, FLT4, FLVCR2, FMN1, FMNL2, FMO5, FN3KRP, FNDC3B, FNIP2, FOLR2, FOSL1, FOSL2, FOXM1, FOXRED1, FOXRED2, FPR1, FPR2, FRAS1, FRG2, FSD1L, FTH1, FTL, FUCA1, FURIN, FUT4, FUT7, FYB1, FYN, FZD5, FZD9, G0S2, G6PD, GABRA3, GADD45A, GADD45B, GADD45G, GAL3ST4, GALM, GALNT12, GAMT, GAPT, GAS2L3, GAS6, GAS7, GASK1A, GATM, GBP1, GBP2, GBP3, GBP4, GBP5, GCA, GCH1, GEN1, GFPT1, GGA2, GGH, GGT5, GHRL, GINS1, GINS2, GINS3, GINS4, GJA1, GJB2, GK, GK3, GK5, GLB1L2, GLCCI1, GLI3, GLIPR1, GLIS3, GLRX, GLUL, GMDS, GMPR, GNG11, GNG2, GNG8, GNS, GOLT1B, GOT1, GOT2, GPA33, GPAA1, GPAT3, GPATCH1, GPC1, GPC4, GPD1L, GPD2, GPNMB, GPR137B, GPR141, GPR157, GPR183, GPR3, GPR34, GPR37, GPR39, GPR42, GPR65, GPR68, GPR84, GPR85, GPRC5A, GPRC5C, GPSM2, GPT2, GPX3, GRAMD1A, GRAMD4, GRB10, GRINA, GRN, GRPEL1, GSAP, GSN, GSTM2, GSTO1, GTSE1, GUCY1A1, GUCY1B1, GUCY2F, GUSB, GXYLT2, H1-3, H1-4, H1-5, H2AC12, H2AC14, H2AC25, H2AC6, H2AX, H2BC12, H2BC21, H2BC4, H2BC5, H2BC7, H3C12, H3C8, H4C3, H4C8, H4C9, HAAO, HACL2, HADH, HAMP, HAPLN3, HAS1, HASPIN, HAUS4, HAUS5, HAUS8, HBD, HBEGF, HCAR2, HCAR3, HCK, HDAC9, HELLS, HELZ2, HERC1, HERC2, HERC5, HERC6, HERPUD1, HES1, HES4, HESX1, HEXB, HGSNAT, HHEX, HIF1A, HILPDA, HINT3, HIRIP3, HIVEP1, HIVEP2, HJURP, HLA-A, HLA-B, HLA-DMA, HLA-DMB, HLA-DOA, HLA-DPA1, HLA-DPB1, HLA-DQA1, HLA-DQB1, HLA-DQB2, HLA-DRA, HLA-DRB1, HLA-DRB5, HLA-F, HLTF, HLX, HMG20B, HMGA1, HMGB1, HMGB2, HMGB3, HMGN2, HMGN5, HMMR, HMOX1, HNMT, HPGDS, HPSE, HRH2, HROB, HS2ST1, HS3ST3A1, HS3ST3B1, HSCB, HSD11B1, HSD17B8, HSPA13, HSPA1A, HSPA1B, HSPA1L, HSPA6, HSPA8, HSPB1, HSPG2, HTRA1, HTRA3, HVCN1, HYAL3, HYLS1, IBSP, ICAM1, ICAM3, ID3, IDH2, IDO1, IER2, IER3, IFI27, IFI35, IFI44, IFI44L, IFI6, IFIH1, IFIT1, IFIT2, IFIT3, IFIT5, IFITM1, IFITM2, IFITM3, IFNAR1, IFNGR1, IFNGR2, IFRD1, IFT57, IGF1, IGFBP2, IGFBP4, IL10, IL10RA, IL11RA, IL12B, IL15, IL15RA, IL18BP, IL1A, IL1B, IL1R2, IL1RN, IL21R, IL23A, IL2RA, IL32, IL36G, IL4I1, IL4R, IL6, IL6R, IL7, IL7R, ILDR2, IMPA2, IMPDH2, INCENP, INHBA, INPP4B, INPP5D, INSIG2, INSL3, INSM1, IQGAP3, IRAG2, IRAK1, IRAK2, IRAK3, IRF1, IRF2, IRF4, IRF6, IRF7, IRF8, IRF9, IRS2, ISG15, ISG20, ISYNA1, ITGA1, ITGA2B, ITGA4, ITGA6, ITGAM, ITGB5, ITGB7, ITGB8, ITM2C, ITPK1, ITPKC, ITPR1, JADE1, JAG2, JAK3, JAM2, JAML, JTB, JUNB, JUP, KANK2, KAT2B, KCNA5, KCNAB2, KCNE5, KCNJ15, KCNJ2, KCNJ6, KCNN4, KCNQ1, KCNQ3, KCTD7, KDSR, KHK, KIAA0930, KIAA1217, KIF11, KIF14, KIF15, KIF17, KIF18A, KIF18B, KIF20A, KIF20B, KIF21B, KIF22, KIF23, KIF24, KIF2C, KIF3B, KIF4A, KIFC1, KIFC3, KIRREL2, KIT, KLF1, KLF4, KLF6, KLF9, KLHDC4, KLHL22, KLHL25, KLHL28, KLHL6, KLK10, KMO, KMT5A, KNL1, KNSTRN, KNTC1, KPNA2, KREMEN1, KRT18, KRT8, KYNU, L3MBTL3, LAD1, LAIR1, LAMB1, LAMB2, LAMB3, LAMP3, LAP3, LAPTM4A, LAS1L, LASP1NB, LBH, LBP, LBR, LCK, LCP1, LDB2, LDHA, LDLRAD3, LDLRAP1, LEPROT, LETM2, LFNG, LGALS1, LGALS12, LGALS3, LGALS3BP, LIG1, LIG4, LILRA1, LILRA2, LILRA4, LILRA5, LILRA6, LILRB1, LILRB2, LILRB3, LILRB5, LIMA1, LIMK2, LIN9, LINGO3, LMAN1, LMNB2, LMO2, LMO4, LMO7, LONRF1, LOX, LPAR3, LPAR6, LRP1, LRP12, LRP3, LRP5, LRRC20, LRRC25, LRRC4, LRRC45, LRRC61, LRRC8C, LRRK1, LSP1, LTA, LTBP2, LTC4S, LUM, LY6E, LYN, LYRM1, LYSET, LYSMD2, LYZ, MACROH2A2, MAD2L1, MAD2L2, MAFB, MAFF, MAGED2, MAGI1, MAGI2, MAMDC2, MAML2, MAN1C1, MAN2A2, MAOA, MAP1LC3A, MAP3K12, MAP3K21, MAP3K7CL, MAP3K8, MAP4K1, MAPK13, MAPRE3, MARCHF1, MARCHF2, MARCHF9, MARCKS, MARCO, MARVELD1, MAS1, MAZ, MB, MB21D2, MBD3, MBOAT7, MBP, MCEMP1, MCF2L, MCHR1, MCL1, MCM10, MCM2, MCM3, MCM4, MCM5, MCM6, MCM7, MCOLN2, MCTP1, MCTP2, MDK, MDN1, ME1, MED12L, MEDAG, MEF2A, MEF2C, MEGF9, MEI1, MELK, MELTF, MET, METAP1D, METRNL, METTL17, METTL9, MFGE8, MGST1, MICA, MICAL1, MIF4GD, MINDY3, MIS18BP1, MITF, MKI67, MKS1, MLLT11, MLLT6, MLXIPL, MMAA, MMD, MMP1, MMP12, MMP13, MMP14, MMP15, MMP19, MMP8, MMRN1, MMRN2, MMS22L, MNDA, MNS1, MOB3B, MORN4, MOXD1, MPHOSPH9, MPND, MPRIP, MPZL2, MRAS, MRC1, MRC2, MREG, MRPL52, MRPS6, MS4A6A, MS4A7, MSC, MSH2, MSL3, MSR1, MSX2, MT-ND1, MT1A, MT1E, MT1F, MT1G, MT1H, MT1M, MT1X, MT2A, MTARC2, MTBP, MTCL1, MTF1, MTFR2, MTHFD1, MTHFD2, MTMR11, MTMR7, MTSS1, MTUS1, MUC1, MUCL1, MX1, MX2, MXD1, MXD3, MYBL2, MYBPC1, MYC, MYCL, MYH10, MYH11, MYL12A, MYL6, MYL6B, MYL9, MYO18A, MYO1D, MYO1G, MYO7A, N4BP1, N4BP2L1, NABP1, NAF1, NAMPT, NAPG, NASP, NAV3, NCAPD2, NCAPD3, NCAPG, NCAPG2, NCAPH, NCAPH2, NCCRP1, NCF1, NCF2, NCKAP1, NCKAP5, NCOA7, NCR3LG1, NDC1, NDC80, NDE1, NDFIP2, NDP, NDRG2, NDUFV1, NEDD9, NEIL3, NEK2, NET1, NEURL1B, NEXN, NFAT5, NFATC2, NFE2L2, NFKB2, NFKBIA, NFKBIZ, NHERF1, NIBAN2, NINJ2, NKG7, NKX3-1, NLRC5, NLRP1, NLRX1, NMI, NMNAT3, NMRK1, NNMT, NOD2, NOL3, NOL4L, NOP10, NPAS2, NPTN, NR1H3, NR3C1, NRCAM, NRGN, NRIP3, NRN1, NRP2, NSD2, NSUN7, NT5C3A, NT5DC2, NT5E, NTSR1, NUCKS1, NUDT15, NUDT8, NUF2, NUP210, NUP85, NUPR1, OAF, OAS1, OAS2, OAS3, OASL, ODAD3, ODF2, ODF2L, OFD1, OGFRL1, OGG1, OIP5, OLFM2, OLFML2B, OLFML3, OLIG1, OLIG2, OLR1, OPHN1, OPRM1, OPTN, ORC1, ORC6, ORM1, OSBPL1A, OSBPL3, OSBPL7, OSCAR, OSM, OSMR, OTOF, OTUD1, OTULINL, OXCT1, P2RY1, P2RY10, P2RY12, P2RY13, P2RY6, P3H2, P3H4, P4HA2, PADI2, PAG1, PAK1, PALD1, PALLD, PALM2AKAP2, PAM, PAN2, PANK1, PANX1, PANX2, PAPSS2, PAQR3, PAQR4, PAQR8, PARP10, PARP12, PARP2, PARP9, PARPBP, PASK, PAXX, PBK, PBX3, PCBP3, PCDHGB7, PCDHGC4, PCED1B, PCGF1, PCLO, PCNA, PCNT, PCNX1, PCNX2, PCOLCE2, PCYT2, PDCD1LG2, PDE3A, PDE4A, PDE4B, PDE4D, PDE7B, PDE9A, PDF, PDGFRA, PDGFRL, PDHX, PDLIM1, PDLIM4, PDP2, PDPN, PDPR, PDXK, PEAK3, PECR, PEG10, PELI1, PELO, PERP, PFAS, PFKFB3, PFKFB4, PFN2, PGA3, PGA5, PGAP2, PGAP3, PGBD5, PGK1, PGM2, PGPEP1, PHACTR1, PHACTR2, PHETA1, PHF1, PHF11, PHGDH, PHKA1, PHKA2, PHLDA1, PHLDA2, PHLDA3, PHOSPHO1, PHYH, PI3, PIDD1, PIEZO2, PIF1, PIGK, PIGR, PIGT, PIK3AP1, PIK3C2B, PIK3R3, PILRA, PIM1, PIM2, PIM3, PIMREG, PITPNC1, PIWIL4, PKDCC, PKIA, PKMYT1, PKN3, PKP4, PLA2G15, PLA2G4A, PLAGL2, PLAT, PLAU, PLAUR, PLB1, PLBD1, PLCG1, PLCL1, PLD4, PLEK, PLEKHA4, PLEKHA6, PLEKHA7, PLEKHF2, PLEKHG5, PLEKHM3, PLGRKT, PLIN2, PLK1, PLK3, PLK4, PLOD2, PLPP5, PLPPR2, PLS1, PLS3, PLSCR1, PLXDC2, PLXNB1, PLXNB2, PNKD, PNMA1, PNMA2, PNP, PNPLA1, PNPLA8, PNPO, PNPT1, PNRC1, POC1A, POGLUT2, POLA1, POLD1, POLE, POLE2, POLE3, POLH, POLQ, POLR3G, POMP, POMZP3, PON2, POU2F2, PPA1, PPCDC, PPIF, PPIP5K1, PPM1K, PPM1N, PPP1R14C, PPP1R15A, PPP1R16B, PPP1R17, PPP1R3D, PPP2R3C, PPP4R4, PRADC1, PRAG1, PRC1, PRDM1, PRELID1, PREX2, PRICKLE1, PRIM1, PRKACB, PRKAR2B, PRKCH, PRKDC, PRKX, PROC, PROCR, PROX1, PRPF19, PRR11, PRR15, PRR16, PRR5, PRRG1, PRTFDC1, PRTG, PSAT1, PSMA6, PSMC3IP, PSMC4, PSRC1, PTAFR, PTCHD4, PTGER2, PTGER4, PTGES, PTGES3L, PTGFRN, PTGIR, PTGS1, PTGS2, PTMS, PTPN1, PTPN12, PTPN14, PTPN18, PTPN2, PTPN21, PTPN22, PTPRE, PTPRF, PTPRN2, PTTG1, PTX3, PXMP2, PXYLP1, PYCR1, PYGL, PYROXD2, QARS1, QPCT, QPRT, QSOX1, QTMAN, RAB11A, RAB11FIP4, RAB13, RAB1A, RAB27A, RAB2B, RAB33A, RAB3D, RAB42, RAB7B, RAB8B, RABAC1, RABGAP1L, RAC2, RACGAP1, RAD51, RAD51AP1, RAD54B, RAD54L, RALA, RALGDS, RALGPS2, RAP1B, RAP2C, RAPGEF2, RAPGEF3, RAPGEF5, RARG, RARRES1, RASAL1, RASGEF1B, RASGEF1C, RASGRF1, RASGRP1, RASGRP2, RASSF4, RAVER2, RBBP7, RBBP8, RBL1, RBM43, RBM47, RBM4B, RBMS1, RCAN2, RCBTB2, RCC1, RCCD1, RCN1, RCN3, RECQL4, REEP1, REEP4, RELB, RELT, RETN, RETREG1, REXO5, RFC1, RFC2, RFC3, RFC5, RFLNB, RGCC, RGL1, RGS12, RGS3, RHBDF2, RHNO1, RHOBTB1, RHOBTB2, RHOBTB3, RHOQ, RHOU, RHPN2, RIBC2, RIGI, RILPL2, RIN1, RIN2, RIPK2, RIPOR2, RIT1, RMI2, RNASE1, RNASE6, RNASET2, RND1, RND3, RNF125, RNF13, RNF144B, RNF149, RNF157, RNF166, RNF175, RNF19B, RNF213, RNF26, RNFT2, RNMT, ROGDI, RPA1, RPL22L1, RPRD2, RPS6KA4, RPS6KA5, RPS6KB2, RRAD, RRAS, RRM1, RRM2, RSAD2, RTKN2, RTL8B, RTN4, RTN4IP1, RTN4R, RTP4, RTTN, RUBCNL, RUMY2, RUNX1, RUNX3, RWDD2A, RXRA, S100A10, S100A12, S100A8, S100A9, S100B, S100PBP, S100Z, S1PR3, SAA1, SAA2, SACK1D, SAMD1, SAMD8, SAMD9, SAMD9L, SAMM50, SAMSN1, SAMTOR, SAPCD2, SAR1A, SASS6, SAT1, SBNO2, SBSN, SCARB1, SCARB2, SCG3, SCIN, SCN4B, SDC2, SDCBP, SDR39U1, SDS, SDSL, SEC61G, SECTM1, SELENOF, SELENOI, SELENOK, SELENOM, SELENOP, SELENOS, SELPLG, SEMA3C, SEMA4A, SEMA4D, SEMA6A, SEMA6B, SEMA6D, SEPHS1, SEPTIN4, SERP1, SERPINA1, SERPINB1, SERPINB6, SERPINB9, SERPIND1, SERPINF1, SERPINF2, SERPING1, SESN1, SESN3, SEZ6L, SFMBT1, SFXN2, SGK1, SGMS1, SGMS2, SGO1, SGO2, SGPP2, SGSM1, SGTB, SH2B2, SH2D2A, SH2D3C, SH3BP4, SH3BP5, SH3GLB1, SH3PXD2B, SHCBP1, SHFL, SHISA2, SHISA4, SHMT1, SIDT1, SIGLEC1, SIGLEC10, SIGLEC11, SIGLEC15, SIGLEC5, SIGLEC7, SIGLEC8, SIGLEC9, SINHCAF, SIPA1, SIRPB1, SKA1, SKA3, SKP2, SLAMF1, SLAMF7, SLAMF8, SLC10A7, SLC11A1, SLC11A2, SLC12A3, SLC12A7, SLC16A1, SLC16A10, SLC16A7, SLC18A2, SLC19A1, SLC1A2, SLC1A3, SLC1A4, SLC22A17, SLC22A31, SLC22A4, SLC23A2, SLC25A10, SLC25A28, SLC25A37, SLC26A4, SLC29A1, SLC29A3, SLC2A1, SLC2A14, SLC2A3, SLC2A6, SLC2A9, SLC30A1, SLC30A7, SLC31A1, SLC31A2, SLC33A1, SLC35E4, SLC37A2, SLC37A3, SLC37A4, SLC38A1, SLC39A10, SLC39A11, SLC39A6, SLC39A8, SLC40A1, SLC41A2, SLC43A3, SLC44A1, SLC46A1, SLC51A, SLC5A3, SLC68A1, SLC7A11, SLC7A7, SLC7A8, SLC8A3, SLC9A7, SLC9A8, SLC9B2, SLCO4A1, SLCO4C1, SLCO5A1, SLFN13, SLFN5, SLITRK5, SMAGP, SMAP2, SMARCB1, SMC1A, SMC2, SMC4, SMCO4, SMIM10, SMIM3, SMPD3, SMPD4, SMPDL3A, SMPDL3B, SMTN, SMYD3, SNAI1, SNAI3, SNAPC1, SNAPC3, SNTA1, SNTB2, SNX10, SOCS1, SOCS3, SOCS6, SOD2, SORL1, SOX5, SOX7, SP110, SP2, SPAG5, SPATA13, SPATA18, SPATA20, SPATA2L, SPATA6, SPATA9, SPATC1, SPATC1L, SPC24, SPC25, SPCS3, SPDL1, SPECC1, SPHK1, SPN, SPNS2, SPNS3, SPP1, SPPL2A, SPRY1, SPRY2, SPRY4, SPTA1, SPTBN1, SQOR, SQSTM1, SRC, SRGAP2C, SRGAP3, SRGN, SRI, SRPX, SRSF12, SSB, SSH2, SSH3, SSRP1, SSTR2, ST14, ST3GAL1, ST6GALNAC4, STAB1, STAP1, STARD4, STAT1, STAT4, STC1, STC2, STEAP1, STEAP1B, STEAP3, STEAP4, STIL, STK17A, STK32C, STMN1, STN1, STOM, STON2, STRN3, STX11, STX12, STX1A, STXBP2, STYK1, STYXL2, SUMF1, SUMF2, SUSD3, SUV39H1, SV2A, SVIL, SYCE2, SYDE1, SYNDIG1, SYNE2, SYNGR3, SYNJ2, SYT11, SYT17, SYT2, SYT3, SYT6, SYTL1, TACC3, TACSTD2, TAF13, TAF5, TAF9B, TAGAP, TAL1, TANC1, TANK, TAP1, TAPBPL, TAX1BP3, TBC1D2, TBC1D30, TBC1D4, TBC1D8, TBC1D9, TBCA, TBX3, TCAF2, TCEAL9, TCF19, TDO2, TEAD1, TECR, TEDC1, TEDC2, TENT5B, TFCP2L1, TFDP1, TFDP2, TFEB, TFEC, TFPI, TFPI2, TFRC, TGFB1I1, TGFBI, TGFBR1, TGIF1, TGM1, TGM2, TGM5, THBD, THBS1, THEMIS2, THNSL2, THOC3, TIAM1, TICAM1, TICRR, TIFA, TIFAB, TIMELESS, TIMM17A, TIMP1, TIMP3, TIPE3, TK1, TLNRD1, TLR1, TLR10, TLR2, TLR3, TLR5, TLR8, TM6SF1, TM7SF2, TM7SF3, TMBIM1, TMC7, TMC8, TMCC2, TMED5, TMED7, TMEM106C, TMEM109, TMEM120A, TMEM123, TMEM135, TMEM143, TMEM144, TMEM150B, TMEM154, TMEM158, TMEM165, TMEM167A, TMEM169, TMEM171, TMEM175, TMEM176A, TMEM176B, TMEM201, TMEM237, TMEM238, TMEM255B, TMEM263, TMEM273, TMEM38A, TMEM38B, TMEM39A, TMEM39B, TMEM41B, TMEM45A, TMEM50A, TMEM52B, TMEM54, TMEM64, TMEM71, TMEM86A, TMEM87B, TMEM8B, TMEM92, TMEM97, TMOD2, TMSB15A, TMSB4X, TNF, TNFAIP3, TNFAIP6, TNFAIP8, TNFRSF11A, TNFRSF1B, TNFRSF8, TNFSF10, TNFSF13, TNFSF13B, TNFSF15, TNFSF9, TNIK, TNIP1, TNIP3, TNNI2, TOMM40L, TONSL, TOP2A, TOR1B, TOR2A, TOR3A, TOX, TOX2, TP53I11, TP53I3, TP53INP2, TP73, TPCN1, TPX2, TRADD, TRAF1, TRAF3IP2, TRAIP, TRAM1, TRDN, TREM1, TREM2, TREML1, TREML2, TRIB1, TRIB3, TRIM22, TRIM5, TRIM59, TRIM69, TRIP10, TRIP13, TRMT2B, TROAP, TRPC5OS, TRPM8, TRPS1, TSEN34, TSGA10IP, TSHZ3, TSPAN6, TSPO, TTC7A, TTF2, TTK, TTYH2, TUBA4A, TUBB2A, TUBB6, TUBE1, TVP23B, TWF1, TXLNB, TXN, TXNDC16, TYMP, TYMS, UBE2B, UBE2C, UBE2D1, UBE2J1, UBE2L6, UBR7, UCHL1, UFM1, UGCG, UHRF1, ULBP2, UNC5B, UNG, UPP1, USP1, USP18, USP27X, UST, UTP20, VAMP4, VANGL1, VARS1, VASN, VAV1, VAV2, VCAN, VCX, VDR, VNN1, VNN2, VPS37A, VPS9D1, VRK1, VSIG10, VSIG10L, VTN, VWCE, WDFY3, WDHD1, WDR45, WDR5B, WDR62, WDR76, WDR90, WDR91, WEE1, WNT10B, WNT5A, WTAP, WWOX, XAF1, XBP1, XIAP, XIRP1, XRCC2, XRCC3, XYLT1, YBX3, YOD1, YPEL5, YRDC, YWHAG, YWHAH, ZBED11, ZBED3, ZBTB10, ZBTB3, ZC3H12A, ZCCHC2, ZDHHC19, ZDHHC21, ZDHHC9, ZEB1, ZFAND2A, ZFP36, ZFP36L1, ZFP36L2, ZG16B, ZGRF1, ZHX2, ZIK1, ZMAT3, ZNF114, ZNF165, ZNF17, ZNF277, ZNF296, ZNF30, ZNF362, ZNF367, ZNF385A, ZNF385B, ZNF438, ZNF443, ZNF462, ZNF467, ZNF530, ZNF546, ZNF574, ZNF589, ZNF618, ZNF652, ZNF689, ZNF697, ZNF703, ZNF714, ZNF724, ZNF782, ZNF823, ZNRF2, ZP3, ZSWIM4, ZWILCH, ZWINT
Column: gi-22061-Supplementary-Table-1.xlsx-GSE133432_1_human_M1-Unnamed_1
Caption: mRNAs from the mouse and human microglial samples using the p-values calculated by DESeq2 (**Supplementary Tables 1**)  List of differentially expressed mRNAs in each dataset. The log2-fold change values and p-values between the unstimulated and stimulated samples were obtained using the Subread-DESeq2 or STAR-DESeq2 pipeline

Paper: PMC10085744 (part 1 of 2)
